Paper: PMC12803924
Source: Rummagene, which extracts columns of genes from supplementary tables. Genes are given as human symbols even where the study used another organism, and not in the table's order.

Column: BLOODA_ADV-2025-017107-mmc4.xlsx-Supplemental_Table_S3-Gene
Genes (172): ADORA2A, ASNS, ATF4, BATF, BCL2, BCL6, BCL7A, BLNK, BTLA, CCL17, CCL4, CCL5, CCR4, CCR5, CCR6, CCR7, CD14, CD160, CD163, CD19, CD1C, CD1D, CD1E, CD2, CD200, CD22, CD226, CD24, CD27, CD274, CD28, CD33, CD34, CD38, CD3E, CD4, CD40, CD40LG, CD44, CD5, CD68, CD69, CD7, CD79A, CD80, CD86, CD8A, CD8B, CDC50A, CDKN1A, CEACAM1, CIITA, CLEC4C, CSF1, CSF1R, CTLA4, CXCL10, CXCL12, CXCL13, CXCL9, CXCR3, CXCR4, CXCR5, CXCR6, EBI3, EOMES, FAS, FASLG, FCER1G, FCGR3A, FOS, FOSB, FOXP3, FUT4, GATA3, GNLY, GZMA, GZMB, GZMK, HAVCR2, HLA-DQA1, HLA-DRA, HLA-DRB1, HLA-DRB5, HMGB1, ICOS, ID3, IFNG, IKZF2, IL10, IL13, IL13RA1, IL15RA, IL1B, IL21, IL2RA, IL32, IL3RA, IL4, IL4I1, IL4R, IL6, IL7R, IRF4, ITGAM, ITGAX, KLRC1, KLRC2, KLRD1, KLRG1, LAG3, LGALS1, LGALS3, LGALS9, LGMN, LILRA4, MKI67, MS4A1, MYC, NCAM1, NCR1, NECTIN2, NKG7, PAX5, PDCD1, PDCD1LG2, PIGR, PLSCR1, PLSCR3, PRAME, PRDM1, PRF1, PTDSS1, PTDSS2, PTPRC, RC3H1, RC3H2, RORC, S100A9, SDC1, SDC4, SELL, SELPLG, SH2D1B, SPIB, SPN, STAT1, TBX21, TCF3, TCF4, TGFB1, TIA1, TIGIT, TIMD4, TLR1, TLR6, TLR7, TLR9, TNF, TNFAIP2, TNFRSF13B, TNFRSF14, TNFRSF18, TNFRSF4, TNFRSF8, TNFRSF9, TNFSF10, TNFSF14, TOX, TOX2, XKR8, ZBTB16
